Paper: PMC8762168
Gene lists read by software from the paper's tables and supplementary files (Rummagene). Names were converted to human gene symbols, whatever the organism studied; row order is not kept.

Column: Table2.XLSX-Sheet1-Genes
Caption: Click here for additional data file
Genes (52): CASP3, IL18, PJVK, CASP4, CHMP4B, NLRP3, GSDME, CHMP4C, NOD2, GSDMC, PLCG1, IRF2, CASP5, CHMP6, NOD1, GZMA, GSDMD, IL1A, GSDMB, CASP6, CHMP4A, TNF, NLRP1, CYCS, BAK1, SCAF11, AIM2, NLRP2, CHMP2A, NLRP6, BAX, HMGB1, CASP9, CHMP3, CHMP7, IL6, PYCARD, CHMP2B, CASP1, NLRP7, NLRC4, GSDMA, GPX4, PRKACA, IL1B, IRF1, CASP8, TIRAP, ELANE, GZMB, TP53, TP63
